Paper: PMC12366002
Source: Rummagene, which extracts columns of genes from supplementary tables. Genes are given as human symbols even where the study used another organism, and not in the table's order.

Column: 12866_2025_4280_MOESM1_ESM.xlsx-Sheet1-Megahit_assembly
Genes (5): CA1, CA2, CA3, CA4, RB1
